Paper: PMC4866303
Gene lists read by software from the paper's tables and supplementary files (Rummagene). Names were converted to human gene symbols, whatever the organism studied; row order is not kept.

Column: 12864_2016_2662_MOESM1_ESM.xlsx-1-Unnamed_3
Genes (14): BBS9 C12orf57 C2 C3 C4A C5 C6 C7 C9 NUCLEOLIN PLAC8 POLR3H SUPT20H TBL1XR1
